Source: Rummagene, which extracts columns of genes from supplementary tables. Genes are given as human symbols even where the study used another organism, and not in the table's order.

Genes (11): CYP1A2, CYP1B1, CYP2C19, CYP2C8, CYP2C9, CYP2J2, CYP3A5, CYP4A11, CYP4A22, CYP4F2, CYP4Z1
Column: fphar-11-00828.nxml--CYP450_Isoform
Caption: to support findings. Where available, potential mechanisms and pathways involving CYPs, and their metabolites (**Table 1**)  Summary of key CYPs in solid tumorsCYP1A2CYP1B1CYP2C8CYP2C9CYP2C19CYP2J2CYP3A5CYP4A11CYP4F2CYP4A22CYP4F3CYP4F11CYP4F12CYP4Z1

Paper: PMC7295938
